Source: Rummagene, which extracts columns of genes from supplementary tables. Genes are given as human symbols even where the study used another organism, and not in the table's order.

Genes (247): ACKR3 ADAMTS7 ADORA2A AEBP1 ALDH6A1 APLP1 APOE ASCL2 ATP1B2 BBS5 BCAR3 BCL2A1 BHLHE41 BMP7 BOLA3 BTBD19 C17orf75 CACNA2D4 CAMKV CAPN12 CAPN2 CBARP CBLN3 CBR3 CCDC136 CCDC40 CCL28 CCL3 CCL3L1 CCL4 CCL4L1 CCL4L2 CCNP CD22 CD244 CD274 CD48 CD72 CD84 CDC14B CEP126 CFAP263 CHL1 CIITA CKS2 CLMB CMYA5 CORO6 CTPS2 CTSO CXCL2 CXCL8 DAPK2 DDIT4L DEXI DHRS9 DIPK1B DIRAS1 DISP3 DLEC1 DNAL4 DYNC2H1 ECEL1 EDN1 EGR1 EGR2 EGR3 EHHADH EMP1 EPDR1 EPHB1 EREG ERMN F13A1 FAM111B FAM20A FAM227A FAM229B FAM50B FFAR1 FGD2 FLYWCH2 FNDC7 FPR3 FUZ FZD1 FZD5 GABRR2 GCM1 GCNA GCSAM GDF11 GJC1 GLA GPR157 GRAMD1C HACD4 HBEGF HCK HDAC9 HEMK1 HMGCL HSD11B1L HSD17B8 HSPA2 IDI1 IDNK IFT56 IGF2R IL1A IL1B IL1RN IL2 IL5RA IMPACT IRAK1BP1 JOSD2 KBTBD8 KCNJ11 KIRREL2 KLF2 KLHL27 KLHL6 L1CAM LEPR LIF LINGO3 LMO2 LSMEM1 LY9 MAK MARCHF2 MATN1 MCOLN3 METTL15 MFSD2A MGLL MIPEP MNAT1 MORN4 MT1F MYO1E NAP1L3 NEDD4L NEK3 NFKBIE NIN NIPAL4 NPHP1 NPHS1 NUBPL OMA1 OSCP1 P2RY14 PADI2 PCBP3 PDE6B PDE7B PHACTR1 PHF6 PIK3AP1 PIKFYVE PLEK PLEKHA6 PLEKHG7 PMEL POGLUT3 POLR3GL POU2AF3 PPARG PPIL6 PRKAR2B PRR33 PTGER4 PTPRO RAB36 RAB3B RASL11A RBM43 RBM47 RCSD1 RHOBTB3 RRAGD RRAS SCAND3 SDC3 SH2D5 SHISA3 SHISA4 SLAMF1 SLAMF7 SLC10A7 SLC12A3 SLC16A10 SLC16A13 SLC22A15 SLC25A45 SLC27A5 SLC38A2 SLC39A14 SLC48A1 SLC66A3 SNX2 SNX33 SPACA9 SPAG9 SPHK1 SSTR2 STK33 STOML1 STX3 SYNJ2 TBC1D19 TBX15 TEC TEDC1 TK2 TMCO4 TMEM151B TMEM218 TMEM254 TMOD1 TMPRSS13 TNF TNFRSF12A TPPP TRIM45 TRIM9 TRPV3 TSEN15 TSPAN2 TTLL1 TVP23A TXNIP UAP1L1 UCP2 UNC13B VANGL2 ZBED6 ZFP41 ZNF165 ZNF391 ZNF396 ZNF441 ZNF469 ZNF502 ZNF763
Column: 41598_2021_91112_MOESM2_ESM.xlsx-1A_DC_SIGN_Fc_DEG-Supplementary_file_1A
Caption: gene expression RNA-Seq was performed using 3 FL lymph node samples (see Supplementary Fig. **1**)  Supplementary Information 2

Genes (232): ABRACL ADAMTS7 ADM ADORA2A AIM2 AKAP12 AMDHD2 AMIGO2 ARHGAP22 ARL8B ATP6V1F BCAR3 BCL2A1 BHLHE41 BLK BMF BMP7 CBARP CCL3 CCL3L1 CCL4 CCL4L1 CCL4L2 CCR7 CD109 CD180 CD22 CD244 CD274 CD48 CD72 CD79B CD84 CDC42EP3 CHL1 CHRNA1 CIITA CKS2 CLCF1 CLMB COBLL1 CORO6 CYBB DAPK2 DDIT3 DDIT4L DEXI DHRS9 DIRAS1 DOK3 DUSP4 EGR1 EGR2 EGR3 EGR4 EHD3 EHF ELL2 ENPP3 ERP27 FAM111B FAM124A FES FFAR1 FGD2 FGL2 FLCN FLI1 FMNL3 FOSL2 FZD1 GFOD1 GIPR GM2A GNPDA1 GPR3 GRAMD1C GTF2IRD1 HCK HES1 HHEX HIC1 HIVEP3 HLA-DQA1 HLA-DQB1 HLA-DQB2 HOMER1 IDI1 IGF2R IGLL5 IL10RA IL13RA1 IL1RN IQSEC1 IRAG2 IRF4 ITGB3 IZUMO4 KBTBD8 KCNJ11 KCNK12 KCNMA1 KCNN4 KIAA0040 KLF10 KLHL6 KMO LARGE2 LDLRAD4 LFNG LIF LINGO3 LRRC32 LRRC8B LSS LY9 LYSET MARCKS MCOLN3 MET METTL1 MGAT3 MGLL MIMS1 MYO1E NAMPT NCR3LG1 NDRG4 NEDD4L NFIL3 NFKBIE NIN NIPAL4 NPC2 NR4A1 NR4A2 NR4A3 NRROS NT5DC3 NUAK2 P2RX5 P2RY14 PEA15 PHACTR1 PHF6 PIKFYVE PLEK PLEKHG7 PNOC POU2AF3 PRICKLE2 PRR33 PRRG4 PTGER4 PTPN6 PTPRCAP PTPRO QPCTL RAPGEF3 RASGEF1B RASL11A RASSF6 RCSD1 RENBP RGCC RGS1 RGS13 RHOBTB3 RIN2 RNF19A RPF2 RRAGD SASH3 SCIMP SDCBP SEMA4B SERPINA9 SGK1 SH2B2 SH2D5 SHISA3 SIAH2 SIRPA SLAMF1 SLAMF7 SLC1A1 SLC25A25 SLC2A5 SLC3A2 SLC43A2 SLC43A3 SLC9B2 SLCO4A1 SLFN12 SPAG9 SPHK1 SPNS2 SPRY1 SSTR2 STUM STX3 SUGCT SYNJ2 TCL1A TEAD2 TEAD4 TEC TEX9 TFEB TFPI2 TGFB2 TMEM231 TMEM38B TNFRSF14 TNFSF9 TP63 TRPV3 TSPAN18 TSPAN33 TVP23A TXK TXNIP UAP1L1 ULBP1 UPB1 VGF WDR91 XIRP1 ZBTB18 ZNF165 ZNF365 ZNF821
Column: 41598_2021_91112_MOESM2_ESM.xlsx-1B_anti_IgM_DEG-Supplementary_file_1B
Caption: gene expression RNA-Seq was performed using 3 FL lymph node samples (see Supplementary Fig. **1**)  Supplementary Information 2

Genes (165): ACKR3 AEBP1 ALDH6A1 APLP1 APOE ASCL2 ATP1B2 BBS5 BOLA3 BTBD19 C17orf75 CACNA2D4 CAMKV CAPN12 CAPN2 CBLN3 CBR3 CCDC136 CCDC40 CCL28 CCNP CDC14B CEP126 CFAP263 CMYA5 CTPS2 CTSO CXCL2 CXCL8 DIPK1B DISP3 DLEC1 DNAL4 DYNC2H1 ECEL1 EDN1 EHHADH EMP1 EPDR1 EPHB1 EREG ERMN F13A1 FAM20A FAM227A FAM229B FAM50B FLYWCH2 FNDC7 FPR3 FUZ FZD5 GABRR2 GCM1 GCNA GCSAM GDF11 GJC1 GLA GPR157 HACD4 HBEGF HDAC9 HEMK1 HMGCL HSD11B1L HSD17B8 HSPA2 IDNK IFT56 IL1A IL1B IL2 IL5RA IMPACT IRAK1BP1 JOSD2 KIRREL2 KLF2 KLHL27 L1CAM LEPR LMO2 LSMEM1 MAK MARCHF2 MATN1 METTL15 MFSD2A MIPEP MNAT1 MORN4 MT1F NAP1L3 NEK3 NPHP1 NPHS1 NUBPL OMA1 OSCP1 PADI2 PCBP3 PDE6B PDE7B PIK3AP1 PLEKHA6 PMEL POGLUT3 POLR3GL PPARG PPIL6 PRKAR2B RAB36 RAB3B RBM43 RBM47 RRAS SCAND3 SDC3 SHISA4 SLC10A7 SLC12A3 SLC16A10 SLC16A13 SLC22A15 SLC25A45 SLC27A5 SLC38A2 SLC39A14 SLC48A1 SLC66A3 SNX2 SNX33 SPACA9 STK33 STOML1 TBC1D19 TBX15 TEDC1 TK2 TMCO4 TMEM151B TMEM218 TMEM254 TMOD1 TMPRSS13 TNF TNFRSF12A TPPP TRIM45 TRIM9 TSEN15 TSPAN2 TTLL1 UCP2 UNC13B VANGL2 ZBED6 ZFP41 ZNF391 ZNF396 ZNF441 ZNF469 ZNF502 ZNF763
Column: 41598_2021_91112_MOESM2_ESM.xlsx-1C_unique_to_DC_SIGN_Fc_DEG-Supplementary_file_1C
Caption: gene expression RNA-Seq was performed using 3 FL lymph node samples (see Supplementary Fig. **1**)  Supplementary Information 2

Genes (150): ABRACL ADM AIM2 AKAP12 AMDHD2 AMIGO2 ARHGAP22 ARL8B ATP6V1F BLK BMF CCR7 CD109 CD180 CD79B CDC42EP3 CHRNA1 CLCF1 COBLL1 CYBB DDIT3 DOK3 DUSP4 EGR4 EHD3 EHF ELL2 ENPP3 ERP27 FAM124A FES FGL2 FLCN FLI1 FMNL3 FOSL2 GFOD1 GIPR GM2A GNPDA1 GPR3 GTF2IRD1 HES1 HHEX HIC1 HIVEP3 HLA-DQA1 HLA-DQB1 HLA-DQB2 HOMER1 IGLL5 IL10RA IL13RA1 IQSEC1 IRAG2 IRF4 ITGB3 IZUMO4 KCNK12 KCNMA1 KCNN4 KIAA0040 KLF10 KMO LARGE2 LDLRAD4 LFNG LRRC32 LRRC8B LSS LYSET MARCKS MET METTL1 MGAT3 MIMS1 NAMPT NCR3LG1 NDRG4 NFIL3 NPC2 NR4A1 NR4A2 NR4A3 NRROS NT5DC3 NUAK2 P2RX5 PEA15 PNOC PRICKLE2 PRRG4 PTPN6 PTPRCAP QPCTL RAPGEF3 RASGEF1B RASSF6 RENBP RGCC RGS1 RGS13 RIN2 RNF19A RPF2 SASH3 SCIMP SDCBP SEMA4B SERPINA9 SGK1 SH2B2 SIAH2 SIRPA SLC1A1 SLC25A25 SLC2A5 SLC3A2 SLC43A2 SLC43A3 SLC9B2 SLCO4A1 SLFN12 SPNS2 SPRY1 STUM SUGCT TCL1A TEAD2 TEAD4 TEX9 TFEB TFPI2 TGFB2 TMEM231 TMEM38B TNFRSF14 TNFSF9 TP63 TSPAN18 TSPAN33 TXK ULBP1 UPB1 VGF WDR91 XIRP1 ZBTB18 ZNF365 ZNF821
Column: 41598_2021_91112_MOESM2_ESM.xlsx-1D_unique_to_anti_IgM_DEG-Supplementary_file_1D
Caption: gene expression RNA-Seq was performed using 3 FL lymph node samples (see Supplementary Fig. **1**)  Supplementary Information 2

Genes (82): ADAMTS7 ADORA2A BCAR3 BCL2A1 BHLHE41 BMP7 CBARP CCL3 CCL3L1 CCL4 CCL4L1 CCL4L2 CD22 CD244 CD274 CD48 CD72 CD84 CHL1 CIITA CKS2 CLMB CORO6 DAPK2 DDIT4L DEXI DHRS9 DIRAS1 EGR1 EGR2 EGR3 FAM111B FFAR1 FGD2 FZD1 GRAMD1C HCK IDI1 IGF2R IL1RN KBTBD8 KCNJ11 KLHL6 LIF LINGO3 LY9 MCOLN3 MGLL MYO1E NEDD4L NFKBIE NIN NIPAL4 P2RY14 PHACTR1 PHF6 PIKFYVE PLEK PLEKHG7 POU2AF3 PRR33 PTGER4 PTPRO RASL11A RCSD1 RHOBTB3 RRAGD SH2D5 SHISA3 SLAMF1 SLAMF7 SPAG9 SPHK1 SSTR2 STX3 SYNJ2 TEC TRPV3 TVP23A TXNIP UAP1L1 ZNF165
Column: 41598_2021_91112_MOESM2_ESM.xlsx-1E_Shared_DC_and_aIgM_supp_DEG-Supplementary_file_1E
Caption: gene expression RNA-Seq was performed using 3 FL lymph node samples (see Supplementary Fig. **1**)  Supplementary Information 2

Paper: PMC8175722
